Paper: PMC11460946
Gene lists read by software from the paper's tables and supplementary files (Rummagene). Names were converted to human gene symbols, whatever the organism studied; row order is not kept.

Column: elife-92870-supp1.xlsx-Supplementary_Table_1-Supplementary_Table_1a_Overview_of_predicted_immune_inhibitory_receptor_genes_bearing_an_intracellular_ITIM_passing_all_filters
Genes (1559): TRPV2, OR14A2, SMIM34, PIGW, LNPEP, LRIT1, OR52B6, FCRL6, DNAJC5G, ABCB6, OR5AN1, MEGF10, OR10J1, FCAMR, PLXNA2, ERMARD, SLC66A3, OR4C16, PCDHGB6, GPR148, HCN1, OR4D2, OR7G1, PIGH, TMEM168, SERPINF1, ABHD1, PLXDC1, CBARP, SIAE, OR4M1, MOGAT1, GJB4, NPIPA2, GRAMD2B, DDR2, DSG2, SIGLEC6, CHRNB1, MRAP, OR8U1, IMPG2, CELSR3, NUP205, EPHA2, MAGEA9B, DCSTAMP, OR11H12, MFN1, OR4K13, OR2G6, UTS2R, NDN, ADCY2, OR8B2, HTR3B, OR2T7, ERBB2, MAPKAPK2, OR8D4, IFNAR2, KDR, CKLF, KCNJ10, HRH2, MS4A3, PTPRO, SLAMF7, SLC35C1, SLC46A2, RTN1, OR4C6, ADCY8, SLC10A4, PCDHGC3, OSMR, SGMS1, MUC22, OR5H1, MIEF1, SLC19A3, SCN11A, PEX26, OR52D1, ANO4, ANAPC1, FRMD5, OR4C13, TYROBP, ATP8B2, OR8S1, SLC2A11, KLRG1, KCNMB2, OR10Q1, OR2AP1, ICAM3, OR10G3, SCN3B, DNAJC4, TGOLN2, SF3B1, TMEM151A, CERKL, TAS2R41, PIK3C2G, RTN4, SPTLC1, OR13G1, BLTP1, HMGCR, SEC22B, CD96, DNAJB9, TNFSF8, VTI1B, NEMP1, CYB5B, NPIPA3, AGPAT5, OR52K1, SGSM3, SLC10A7, TMEM44, SYT1, ADTRP, SLC39A14, CYP51A1, PILRA, OR51C1, OR10A6, FKRP, LILRB1, OR13C9, PIK3CD, KCNA2, GPR52, PTPRCAP, DOCK9, CYP2R1, AGTRAP, TIMM22, KHDC1, GRIN2B, CYP19A1, RANBP17, TNFRSF10B, ATL1, PDGFRA, CYB561D2, GRID1, TMEM63C, GPAT4, UNC80, YIPF3, DAGLA, SEMA6A, VPS33A, OR7A10, CLN3, CNIH2, DAGLB, KIR2DL1, OR52W1, ABCC9, CPT1B, IGF1R, ZNF780A, ABCA13, OR4C12, KIR2DS4, TRPC4, REEP2, OR4D1, LEPR, ST3GAL3, FBXL17, RYK, PCDH8, BMPR1A, DPP6, CYB5R3, CACNA1A, OR56A4, SUN2, ITM2B, GABRP, TMEM182, SPIDR, FCRL5, LRRC8A, ABCC4, MCHR1, OR11L1, IL1R1, OR10G6, ATP8B3, UNC5D, SREBF1, OR2M5, KCNV1, ADCY5, UNC5C, SLC6A11, ADRB3, LY6G5C, ABCC2, OR52E6, GCLC, OR6S1, NNT, JAKMIP2, AOAH, DOP1A, OR13C2, SLCO1B3-SLCO1B7, OR6P1, TMEM229A, CSF2RB, STT3B, LRAT, OR2T8, OR4F29, RAD51B, PCNX4, KIR3DL3, ATF6B, ERVH48-1, OR2AT4, HAS3, KIRREL1, OR13C3, KCNB2, CD84, FAXDC2, PTPRK, MARCHF2, OR6V1, SLC2A8, PM20D1, LTAP1, MC1R, FGFR3, OR6K3, LAIR1, HACD2, TMEM253, ABCA3, NRM, EPHA6, KIR2DL3, WFS1, OR5H15, PRLR, KIR2DL5A, STYK1, TAAR2, TFR2, TPCN2, VIPR2, FRMD3, EBAG9, PTPRH, ACVR1C, CACNA1B, CARM1, OR5T1, TNFSF11, SLC44A4, SCAP, DHCR24, OR6J1, SCN3A, ADCY1, OR1E2, LRRC8D, ATP2A1, OR2T29, NIPAL2, UBE3A, BLTP2, OPRM1, KCNH2, KIR2DS3, XKR3, PPM1J, EPOR, MYOF, IQSEC1, CYP4F8, MS4A8, TRPM7, FLT4, OR2C3, SLC26A2, OR2H2, SIT1, PIGQ, ILDR2, ADGRE2, SLC6A6, OR2A5, OR10C1, YIPF7, SLC22A1, ATP11B, MT-CYB, SLC9D1, RAD50, SC5D, CD81, RYR1, LILRB5, OR51M1, OR9Q2, OR2AG1, OR52N4, TREML1, ZDHHC8, KCNN1, ELMOD1, PLPPR4, KCNS3, OR51T1, TRPC6, SLC30A9, PLD3, TREX1, LMTK2, TBC1D9B, OR10A5, STIM2, OR2W1, SMPD2, CXADR, PCDHGC5, SMG9, OR51V1, SNX19, ACSL1, SLC8A2, NIPAL3, DYM, GPR82, CALHM5, ZPBP2, ABCA7, TTC39A, CXCR2, NDFIP2, TRPC7, OR10A4, NPR1, SLC35F3, SLC8A1, DLL4, SPEM3, SLC14A2, LRTM3, KCNH6, OR4L1, TMEM41B, OR8A1, TRPM1, ACSL3, DSPP, IL1RAP, CMTR1, KCNJ13, OR13C8, SIGLEC12, OR2B2, GABRA2, SLITRK6, SLC39A13, OR5I1, PLXNB1, CDON, ATP2A2, DNAH9, OR11G2, ADIPOR1, FCRL4, MS4A4E, CNR1, NAT14, ROR2, PSEN1, KCNN3, MC2R, OR4Q3, MUC1, OR6C68, SLC41A2, CYP4F11, XCR1, TMEM126B, MED17, FRRS1, MAGEA4, CYP4A11, ITM2C, OR52I2, ACER1, PRRG3, CYP4V2, EDEM3, NPC1L1, SPAG4, TMC2, SLITRK4, DDR1, SLC4A9, HHAT, TMEM201, KCNG4, IL22RA1, SPI1, HEATR5B, CASK, ARHGEF10, CACNA1C, BEST4, ERN1, TMEM143, DEGS2, PTPRA, ABHD18, OR2K2, OR4K2, GAL3ST2, KCNJ16, XKR7, AFG3L2, ABCC12, PHTF2, AGMO, TMEM134, XKR6, LRRC8E, SLC26A7, POPDC2, TMEM209, DSCAM, SLC7A7, CRLF2, PKD2, SLC7A9, TNFRSF1A, AGTR2, OR51F2, SLC38A6, ADGRL2, TSPAN8, OR4D11, OR2AK2, FAAH, NCR2, ENPP2, FGFR1, SUN1, WDFY3, OR14L1, DHCR7, CATSPERQ, KCNA1, SLC9C2, PIGA, TOMM70, ATL3, ADORA2B, ENTPD7, PCNX2, NAALADL1, ARSL, ATP8A1, BEST3, TACR3, OR5F1, SEL1L, KIR2DL2, MT-ND1, RMND1, PTDSS2, SLITRK2, SLC6A2, TM7SF3, SIDT1, EPHB4, AGPAT4, WLS, PEX10, OR9A2, FUT2, SLC26A11, OR11H2, SLC35D3, HERC3, MARCHF6, OR4N5, MTNR1A, MFSD8, OR1J2, TLR10, DOCK5, EPHA7, OR4F3, TMEM63B, GPR149, GABRG3, OR56A3, SNX25, CNGA1, LILRB4, NCKAP1, AREL1, CATSPER3, C1orf162, TMEM128, GRIK4, KLRC1, MAGEC1, OR2M4, CALHM1, PTPRS, ATP13A4, SFXN4, SLC38A2, OR6C75, SLC6A1, KIAA0319L, SLC6A15, CXCR1, COL17A1, ADGRB2, TNFRSF21, ATL2, NTRK1, CYB561A3, DPY19L4, MFSD11, EXTL3, CPT1A, VSTM4, MYRFL, IER3, HSD17B3, RYR3, OR10K2, OR7C2, OR10P1, CD79A, COX18, TMEM230, DEGS1, IRAG2, GJC1, SLC16A7, ERGIC3, LRP5, PGAP1, TYRO3, CACNA1G, SLC5A6, OR2B6, CD300A, ALG11, RHBDL1, ADH4, PXMP2, OR14C36, DNAH3, CHST9, IL1RAPL1, ABCB5, OR11A1, TMEM131L, SLC49A3, PEX14, OR4K5, SCN8A, SDR42E1, SLC6A18, MIGA2, SLC26A9, BMPR2, LRRC25, OR2S2, OR10J5, PAQR9, GRIK5, RRM2B, FAM171A1, SLC38A12, SYT4, SCAI, CLDND1, CHRFAM7A, RNF128, ATRNL1, KCNQ2, SLCO3A1, MEGF11, OR13C5, RNF139, DNAH14, OR2J1, OR5H6, OR8U9, CD55, TIGIT, SYNE2, FAIM2, SLC38A4, CYP20A1, MAGEA8, OR52K2, TMC3, ART3, MC5R, OR4D5, OR51B6, SEC22A, VIPR1, SYPL1, ZDHHC6, OR51A7, DMXL1, OR6N1, SIGLEC15, OR1S1, ERBB3, OR10V1, ACVRL1, AQP3, OR6B3, PNPLA7, ROS1, CCDC136, CXCR6, KCNS2, TGFBR1, LYSET, TAPBP, SPTSSA, RHAG, IL6ST, KCNF1, PTRH2, KIAA1549L, OR13C4, HTR4, ATP6V0A2, TRIB2, RYR2, ATP9B, TMEM52, ATP8A2, ATP2B2, MAGED1, OR10R2, SLC30A1, OR4D10, DHRS7, DYSF, COMT, PTPRM, ANO1, USP30, TMEM271, OR4B1, VAMP7, LRRC19, OR52E5, MACO1, PECAM1, AKAP1, SLC25A17, SLC43A1, CKAP5, FCRL3, KCNJ15, SLC30A8, ANO6, DTX1, MAGEA11, KCNK17, ALG14, ABCA12, ATP7A, SACM1L, SLC38A11, CLEC12B, SLC22A17, ADRA1A, MASP2, PANX2, SPEM2, OR10A3, RER1, CCRL2, SLC38A1, TMEM129, SLC27A2, ANO10, FZD9, CLEC12A, TBC1D20, OR5V1, VSTM1, FAT3, OR8B3, PPP1R3A, NKPD1, RNF19B, SHISA6, ADGRL1, TRPC3, GPR153, MICAL3, PTPRD, ZMYM1, OR4S1, NPR2, HTR7, EPHA8, OR6C70, CABP7, DERL2, APOLD1, PKD2L2, RTP4, NALF2, GPRC5C, ADORA2A, SMPD4, TMEM123, VEZT, ERN2, CGRRF1, HTR3A, CDH5, CLCN7, KCNH8, OR1B1, ATP4A, SLC16A12, ABCC8, POMT2, NKAIN1, CNGB3, OR6B1, MSTN, OR7G2, SERPINB7, EVC2, CACNA1H, CD300LF, GRAMD4, LRCH1, XPO7, PAG1, RNF223, AXL, CATSPERB, OR2T1, PEX16, EIF3L, VSIG4, ST3GAL5, SLC26A4, SLC23A1, KIR2DS2, HEPACAM2, HACD4, OR2F2, SLC12A4, REEP5, DSCAML1, BIK, TMEM132E, WDR17, ANO5, SYNE1, OR1G1, NCR3LG1, INSRR, CTRC, BMP15, OR4D9, CYBC1, ATP10A, OR11H4, TTC39B, DLL1, ADCY6, DGAT1, CACNA1F, OR51A2, STRC, EPHB1, G6PC1, SLC22A7, ABCD2, MCTP2, KMO, CNGA4, OR4P4, ACSL4, PGAP4, SLC35F1, GPR183, MC4R, HACL1, ADH5, OR52H1, ABCB7, SLC35B1, ADCY4, SIK1, SHISAL2B, ATP13A2, GLMP, OR2Z1, NPIPA1, CACFD1, IL9R, BCS1L, SLC25A29, ATP2B4, OR6C74, KIDINS220, KIR2DL4, AMFR, OR2G2, LAT, CDC14C, PCNX1, OR2D3, GALNT1, CYP2J2, DISP3, SLC22A5, CDH11, YME1L1, SLC27A6, LGI4, TLR8, DNAH11, LDLR, CD1D, RAB5IF, GPR162, OR1J4, TAS2R10, PCDH12, MISO1, SLC7A13, PARM1, IGSF9, LIFR, ADCY7, KCNH7, MFSD6L, SIK2, OR6N2, OR4F6, ATP2B3, ATP6V0A4, PTPRZ1, OR56B1, SARAF, GDF9, FAR1, TRPM2, UBR3, SMO, TPTE, KIR2DS5, FCGR2B, GALNTL5, GNAT2, STOML3, OR56B2, SCN9A, SLC9C1, CLRN3, OR9A4, KCNJ11, TRRAP, FURIN, ANO3, TMEM38A, PTPDC1, SLC44A2, SURF1, NUP214, FGFR4, OR2H1, GPR31, CACNA1E, MPZ, OR51A4, SLC45A2, KCNN2, SLC26A6, SPRY1, OR4C46, REEP3, HSD3B1, GOLGB1, PAPOLB, ABCB9, OR8H2, SLC26A5, PAPOLA, TMPRSS2, SLC9A2, IMP4, TRPM3, OR2T5, HEPHL1, PTPRJ, ADORA1, STOM, PDCD1, LILRB2, ST7L, CLCN6, KCNG2, TRAF3IP3, ACER2, SLC19A1, SLC12A8, GRID2, SYT15, C6orf136, OR6C3, OR4N2, CDH13, ATP12A, SIGLEC11, GDAP1, MPZL1, PTPN5, ADAMTS20, SLC5A5, SYT3, GABRB3, TRPC5, OR52E4, PANX3, SCN1B, SREBF2, TACR2, ENPP7, STXBP5L, FSHR, MINAR1, OR10T2, PHTF1, OR51G2, CFTR, OR8K1, OR8K3, GRM1, SLC12A2, OR7A17, ITPRIPL1, ELFN1, OR52I1, SPNS1, PDGFRB, GPR157, GPR173, ASAH1, YIPF1, CD244, CEACAM1, TNFSF13, CD72, VARS1, SCN1A, EVC, OR6A2, UNC5A, HERC4, OR10G2, ZDHHC1, PIEZO2, RIC1, SIDT2, KCNK5, BMPR1B, ST7, WASHC5, CORIN, USP9Y, TRPV5, C5orf15, NALCN, MAGEA10, PIK3CB, TBC1D13, FZD8, ATP11A, PACC1, SLC4A4, FIS1, OR1E1, CYP2C18, OR5A2, RNF121, OR51I2, DSG4, CCKBR, SLC9A3, OR2I1, DRD2, OR2G3, DPP4, CD22, OR51S1, OR52N1, TM9SF2, SLC2A10, OR2M7, ERBB4, FIG4, SCN10A, GPR6, PLXNC1, OR7G3, ZDHHC5, MEST, OR8U3, TMEM169, NPIPB15, KTN1, IL15RA, BTNL3, MC3R, LY9, TMEM39A, ANO9, CD99L2, ENTPD4, HAS1, OR51B2, TLR1, C6orf89, OR2T27, NDC1, OR8H3, ATG9B, PIEZO1, CHRNB4, IL18R1, OR1J1, PTPRT, TIMM21, MERTK, OR4K15, OR2T6, SIRPA, ACSL6, DPY19L1, ADGRE3, TOR1B, MARVELD2, NF1, OR51B4, TSBP1, SOSTDC1, SCN2A, GDPD1, TSPAN9, KCNQ1, CLDN18, OR4F21, ARMCX2, CD164L2, KIT, SLC15A5, ADGRB1, KCNB1, SLC33A1, SLCO6A1, TRANK1, OR1L6, FSD1L, POPDC3, MARCHF3, TMEM215, OR8J1, GHRHR, KIR3DL2, IGDCC4, ABCG2, TLR3, SLC37A2, OR5BS1, LRRC53, OR2A42, ENTPD1, DNAJC13, STING1, RPTOR, ATP8B1, TM9SF1, SLC38A7, OR6B2, GNAZ, SLC35H1, OR51I1, OR51L1, PIGG, TSPAN16, KCNT1, GPR161, PSEN2, RPN2, OR4F16, OR2T11, HUWE1, EMD, CXCL16, NFAM1, TMEM184B, SLC35A3, TIE1, SIGLEC8, ATP9A, FCRL2, PLPPR3, SLC9A4, TMEM186, MRS2, GPR12, CD36, OR2B3, OR1A2, ADRA1D, TMEM59, TYW1, OR6K2, JAKMIP1, OR5H14, CDC14B, TSPAN4, KCNJ1, CYP3A43, ADGRB3, NPIPA5, QRFPR, OR11H6, CYP4A22, LRRTM3, SIGIRR, SLC39A7, OR51B5, OR5AS1, CLPTM1, LILRB3, TMEM247, AADACL4, CCDC51, DNAH17, TEK, DCC, OR2A12, TRHR, RTN3, CACNG5, LAX1, OR6T1, TMEM222, HRH3, OR6C4, MAGEA9, OR2T2, OR6C76, CYP2B6, GPR21, NPY5R, GPR85, PGRMC1, ERMAP, OR6C65, OR5AK2, ATG9A, OR2T3, TAP1, ROBO4, RRBP1, SIGLEC9, SLAMF1, ADRA1B, CD68, AXIN1, OR9Q1, SDK2, OR1M1, OR1R1, PEX13, SLAMF6, MEI1, TRPA1, TAPT1, KCNK18, CLEC4A, PARP16, FZD1, EGFR, TIMM23, KCNH1, OR4K1, CYP7A1, OR12D2, SCN5A, LMTK1, CLCN1, OR52J3, GPR50, EEF1AKMT4-ECE2, GABRB2, RMDN2, SLC35A4, ARV1, NPC1, SLC4A11, SBF1, HCN4, CACNA1D, SLC12A9, STIM1, PTPRB, DGKE, SHISA7, RFESD, GGT7, CLCN3, SLC44A3, GPR180, IL17RD, OR52B4, MCTP1, GBF1, SPTLC2, F2R, OR10D3, RMDN3, DUS4L-BCAP29, A2M, PLXNA3, KIR2DL5B, TMEM184C, TMEM151B, OR1A1, HAS2, SLC20A2, OR2AG2, FGFR2, OR4K14, STARD3, MAGED4B, OR4A47, IGSF9B, MAGED4, AGPAT3, USP9X, TMEM179B, TMEM242, LBR, CD5, SEMA3E, ATP5MC3, SLC18A1, CLEC4E, ATP10D, NTRK2, HTT, OR4K17, ABCC6, OR4C11, GGT1, XK, EPHX3, ITGB4, RHEX, SLC22A3, CYP2U1, CSF3R, PRR14L, OR2T34, CLCN5, HID1, SERPINI1, TRPV1, BDKRB1, TLR9, MOGAT3, ANO7, LEMD1, OR7C1, OR4E2, GPAT3, KCNH4, OR2T4, DNAH2, TBCD, SLC7A8, P2RY1, GPR139, TMEM63A, OR12D3, OR2M2, ACVR1, RECQL5, SYNE4, SLC11A1, ABCC3, SYT2, GUCY2C, ADAM22, GINM1, SYT10, OR2M3, LAMP2, VNN2, LST1, TERT, GFPT1, KCNQ3, ABHD13, SLC17A3, B3GALNT2, KCNU1, ZDHHC17, RASA3, CYB5A, CLRN2, OR2C1, SCARB1, KCNQ5, DZIP3, ATP8B4, OR2L13, OR8D2, SLC35B3, TMEM161B, CNGA3, SLC45A4, CLCN2, ABCD1, RHBDF2, TMEM130, PLXNA4, OR10A2, AWAT2, ROBO1, IFNGR1, ELFN2, PCDH15, USH2A, SLITRK3, OR5D13, NALF1, BFAR, OR4E1, PSMD2, GGT6, CHST10, OR52B2, GCNT2, ACSS2, LSR, LDHA, GPR137, OR2T35, OR10W1, GPR55, ERVV-2, NPSR1, ZFYVE27, CSF1R, HCRTR1, BTN3A1, KCNV2, FOLH1, ADGRG7, ABHD16A, CD33, GJA8, NCSTN, DNAJC14, NCLN, OR56B4, KCNK2, OR2J3, OR10A7, OR10K1, FAM171B, OR2Y1, SSPN, ATP10B, CEACAM20, LRRC8C, GOLGA5, IL4R, BTLA, PVR, GPR75, KIR3DL1, SLC5A12, SLC18A3, FAR2, PLXNA1, BIRC6, SYT5, ALK, DCT, ATP7B, RNFT2, GABRG2, TMEM132B, TLR7, ACVR1B, EPHA1, INPP4B, SMIM31, KCNH5, OR13F1, SLC35A2, OR4M2B, EPB41, XPC, BEST1, OR4M2, PARP4, OR2W3, CNGA2, N4BP2L2, OR13J1, FADS1, NTRK3, SLC25A35, CWC27, LILRA6, TRPM5, CHRNA7, FUCA2, TMEM216, HACL2, SLC2A13, ETNK1, OR2T10, KCNG1, SLC24A5, CEACAM3, SERINC5, OR2AJ1, OR2A1, IL1RAPL2, OR6C6, SLC9A9, CLDN12, LAMP3, NPIPA9, ADORA3, OR6K6, ABHD3, GPR3, KIR2DS1, SGMS2, PCNX3, OR2B11, OR14A16, OR11H1, OR56A5, OR5D16, SIGLEC7, MFSD2A, OR56A1, OR2J2, NDRG4, ITPR3, DENND5B, SNX13, FER1L5, OR7A5, TSPAN7, DNAJB12, SLC24A3, ASPNAT, SYT7, PTCHD3, SLC23A2, SERPINI2, POR, SYT11, ITGA3, MOG, ATP2B1, SIGLEC5, XKR4, PTPRQ, FLT1, SLC5A8, HLA-DMB, SSR1, GRM7, OR2AE1, TMEM259, ZNRF3, OR4A5, OR6Y1, CYP4B1, LRRC8B, OR8H1, CLEC5A, SLC22A15, PDE3A, IFNGR2, ZDHHC13, ACSL5, KCNK1, OR6C2, ANKLE2, SLC66A2, OR14J1, OR51Q1, OPN1SW, LOC107983987, ITPR1, TMEM98, SPNS2, UNC93A, PPM1L, AIFM1, TMEM61, ABI3BP, ASIC3, CCPG1, SPTLC3, ACKR3, OR4S2, PTK7, SPG7, PLPP1, FAM163B, KIAA0319, MAPKAPK3, TYW1B, SIGLEC10, PTCHD1, OR4F15, PVRIG, RRH
